Source: Rummagene, which extracts columns of genes from supplementary tables. Genes are given as human symbols even where the study used another organism, and not in the table's order.

Genes (18): AFM, AMY2A, APOA2, APOH, BTD, C9, CP, GNS, ITIH2, PLG, PTGDS, RETN, SERPINA1, SERPINA3, SERPINA6, SERPINF2, SIRPA, TTR
Column: 12882_2018_902_MOESM3_ESM.docx-0-Supplemental_Table_1A_Decreased_urinary_abundance_associated_with_post-cardiac_surgery_AKI
Caption: pre-surgery urine samples (Additional file 2). 56 proteins had a 2-fold or greater change; **3**  Table S1A. Proteins whose urinary abundance was decreased in patients with post-cardiac surgery AKI. Data are presented as gene symbols with associated relative abundance values (NSAF), t-test p-values, log2 fold changes, differences of relative abundance values and standard errors of the differences. Table S1B. Proteins whose urinary abundance was increased in patients with post-cardiac surgery AKI. Data are presented as gene names with associated relative abundance values (NSAF), t-test p-values, log2 fold changes, differences of relative abundance values and standard errors of the differences. Bolded and asterisk-marked entries represent targets selected for further confirmatory analysis by ELISA. Table S2. Ingenuity pathways analysis results for differentially abundance pre-surgical urine proteome listing statistically significant (p-value< 0.05) top networks and canonical pathways. Data are presented as network or pathway name with associated gene symbols and significance score for network (Z-score) and canonical pathway (p-value). Bolded and underlined entries represent targets selected for further confirmatory analysis by ELISA. (DOCX 17 kb)

Paper: PMC5930948
